Gene lists read by software from the paper's tables and supplementary files (Rummagene). Names were converted to human gene symbols, whatever the organism studied; row order is not kept.

Genes (7): ACTA2, COL3A1, MYH11, MYLK, PRKG1, SLC2A10, SMAD3
Column: v1.xml-Table_1-Involved_genes

Paper: PMC7550788
